Paper: PMC3781103 (part 1 of 3)
Gene lists read by software from the paper's tables and supplementary files (Rummagene). Names were converted to human gene symbols, whatever the organism studied; row order is not kept.

Column: pone.0074993.s007.xlsx-TNBC_vs_HER-2_ve_Up-Unnamed_4; pone.0074993.s008.xlsx-231-GEO_UP-Unnamed_4; pone.0074993.s009.xlsx-468-GEO_UP-Unnamed_4
Caption: Deregulated genes in TNBC compared to HER2+ in GPL570 super-dataset. (XLSX)  Click here for additional data file
Genes (422): PHLPP1, TET1, FMO2, SDC2, ITGA9, CYYR1, NMB, CRABP1, NXN, CAPN6, PBK, MYC, DGAT2, TMEM139, MAP2, LYN, TUBB6, LY6K, MUC16, VSNL1, S100A2, ECHDC1, STAC, DNAJC6, TTYH1, GNA15, RCAN1, ART3, KRT16, FGFBP2, FRZB, DIPK2A, SERPINB2, COTL1, WNK3, KRTCAP3, STOX2, PRAME, ELAVL2, NCK1, NMT2, HSPA4L, KRT23, LRP6, DSC3, ANP32E, RIOK1, CFL2, DSC2, PLEKHG1, KANK4, HACD1, PTPRZ1, AKAP7, LOXL4, CCDC82, KCNQ4, FABP5, DSG3, MAML2, MOB3B, TARBP1, MMP12, CHI3L2, RAB23, CDCA2, NFIB, OGFRL1, KIT, SLC6A14, LPIN1, NDC80, TF, MRAS, UTP25, CA6, SESN3, ANXA1, RGMA, PLAGL1, SGCE, AMD1, IMPA2, CAND2, CDK6, BEX2, KLK10, MARCO, PLEKHB1, HORMAD1, CHPT1, THNSL1, TMEM231, PUM3, SLC25A37, COL27A1, AKT3, DRC9, FOXQ1, DMD, MIA, OCA2, TMEM200C, COQ8A, ASB13, CYP39A1, FAM135A, P3H2, TMEM38B, SCARB1, HEY2, PMAIP1, C9orf40, MFGE8, PKP1, MTHFD1L, KLK5, NAB1, ARHGEF9, EMP1, SYNM, CDKN2A, PTPN14, TLR1, RAD51AP1, SLC26A2, MBOAT1, PRTFDC1, RUNX3, CHRM3, KLK6, GJB3, HYCC1, GJC1, IL1R2, CHODL, CDH19, VASH2, PELI1, TIAM2, MESP1, KCNK5, IL27RA, BMAL2, KIF18B, CXCL16, ROPN1B, COL9A3, LAMP3, ZNF883, ST6GALNAC5, ST3GAL6, CNTNAP3, ADGRA3, LCN2, HAPLN3, PAM, NRTN, PLCE1, ALKAL2, PLEKHG4, ENO2, GPM6B, C5orf46, S100A1, FOXD1, RRAGD, ADGRG2, SOX6, IGF2BP3, KIF1B, B3GNT5, BOC, KLK7, EPB41L2, NPY1R, GSPT2, FDCSP, RASD2, ARL9, ATL2, FERMT1, PGBD5, TAF4B, FMNL2, FOXC1, LAMC2, KLF5, RAB7B, ZNF521, NES, DEPDC7, IRAK1, TYMS, TMPRSS3, LGR6, ADGRL2, GABRP, MID1, KCTD14, IL17RB, IGF1R, CALB2, SFRP1, ARHGAP21, TMEM158, QPCT, FZD8, LARP6, FXYD6, PHLDA1, DIAPH2, FOXM1, SOX8, BMP2, EGFR, UGT8, RYR1, PNMA8A, TM4SF1, FRMD3, CBS, FOXC2, MAOB, HRCT1, TMEM71, ROPN1, ANGPT1, WFDC2, VANGL2, WWTR1, EHBP1, IGF2BP2, FAM216A, CHST2, SCD5, ACTG2, ELOVL4, GAL, CT83, TMEM100, PROM1, FCGBP, RNF182, CDK18, PLCG2, PCSK6, YBX3, PLA2G4A, CHST3, PKDCC, DENND2B, ODC1, RASGRP1, SERPINE2, GLIPR2, RHEX, TLCD3A, CENPV, SOX10, APCDD1L, FAM171A1, FABP7, PCOLCE2, DZIP1, DSG2, ANKRD35, KLHL15, FJX1, CPQ, ST8SIA1, TRIM29, GJB6, TMSB15A, PPP1R14A, C21orf91, MBP, SLC43A3, PLOD2, CENPW, SLC39A14, TUSC3, PLS3, VXN, ITGB8, MICALL1, MED30, SFT2D2, DDIT4L, BAG2, DMAC1, TMEM117, IL12RB2, DSG1, NUDT11, DPYSL2, SERPINA3, PTCH1, CDCA7, FAM107A, CLIP4, SIX3, TFCP2L1, ADORA2B, TSPAN33, FOLR1, NUF2, KRT17, PAQR8, CYP26B1, TGFBR3, GSTP1, TP53BP2, CBR1, PSIP1, ODAM, TRIM2, YOD1, AGPAT5, SACS, FBL, KRT15, TBX19, LY75, SLC16A1, PPP1R14C, SPIB, SIK1, ECHDC3, ME2, PRICKLE1, RTP4, EN1, SLAIN1, CTSV, LY6D, ZNF462, HLA-DOB, PTGS2, NPR3, RAVER2, CRYAB, SLC27A6, PFN2, NFIX, RNF150, L3MBTL4, FOXG1, FSCN1, COL2A1, ATP6V1C2, CHI3L1, UCHL1, SLC9A6, LBR, TM4SF18, MOCOS, GCNT2, PRSS21, RGS2, TCF7L1, MT1M, DEK, GPX7, NFE2L3, KHDRBS3, PTX3, VGLL1, CRISPLD1, MSN, CNKSR3, HMGN4, FZD7, BCL11A, PRKD3, GLS, LDHB, DOK5, OSR1, MMP7, DLX5, PM20D2, MOXD1, ELF5, CMTM7, NDRG2, SH3BP5, KCNN4, BEND7, ID4, GPR161, PDE9A, TSPYL5, PABPC4L, SOSTDC1, ZIC1, SERPINB5, PRSS16, RGCC, PPARA, KRT5, MSLN, DNER, S100B, SCRG1, KLHL21, HERC5, WIF1, BTG3, CD109, SGCB, POLR1E, IRX1, LEMD1, SHC4, NDRG1, PAPSS1, KCTD9, TTC22, MELTF, FAM89A, CDKN2C

Column: pone.0074993.s007.xlsx-TNBC_vs_HER-2_ve_Down-Unnamed_4; pone.0074993.s008.xlsx-231-GEO_DOWN-Unnamed_4; pone.0074993.s009.xlsx-468-GEO_DOWN-Unnamed_4
Caption: Deregulated genes in TNBC compared to HER2+ in GPL570 super-dataset. (XLSX)  Click here for additional data file
Genes (551): FZD4, SHROOM3, NIPAL2, SPAG1, SLC38A1, UGT2B28, STRN3, TBC1D9, ALCAM, TP53I11, TMEM62, FANK1, CALML5, PGAP3, MARVELD2, KCNMA1, YIPF1, MED24, TC2N, ERGIC1, EPPK1, ADIRF, KIF16B, KITLG, MYO5C, EPS8L1, SPTSSA, SPDEF, SYNGR2, PDZD2, MSL1, AKT1, PLAAT4, ELAPOR1, SMIM14, NLK, TP53INP2, ETNK2, RAB11A, NEDD4, ZNF652, TJP3, CADPS2, DUSP10, GPRC5A, NUFIP2, COL4A5, SPTLC2, HOXC10, ITGB6, SLC2A10, TM7SF2, MCCC2, AGR3, DNAJC1, ARFGEF3, ACOT4, SYTL2, STEAP4, RSPH1, TBC1D8, SLC44A4, PCGF2, ABHD11, IKZF3, SYNE4, ARSD, ADSS1, PAFAH1B3, FAM110A, CRACDL, PRR15L, P4HTM, PLEKHH1, CLDN8, PIK3R3, MUC1, PRR15, NTN4, ANKRD50, SIX1, ETFA, DUSP4, HOXB2, PATZ1, S100A14, S1PR3, CASD1, CDS1, TMC5, TMEM63C, RALGAPA2, LMTK3, C1orf115, TOB1, GATA3, ALDH4A1, SEPHS2, GNMT, FBXL20, DACH1, CLCA2, CCDC125, CBR4, RSKR, IER3, TMEM268, TTC8, LRATD2, MARVELD3, SOX11, TRIM68, TRIM3, S100A8, HOXB3, RALGPS2, PAPSS2, MTARC2, SLC16A14, ICA1, GSKIP, CUEDC1, RNF141, CES1, LRIG1, TENT5C, NXPH1, OAZ3, LYPD3, AKR1B10, ACSF2, KCNK1, EHMT1, MLPH, ZMYND8, LIMA1, FEM1C, BLNK, COMP, FAM241A, CXXC5, MED1, PEX11A, GALNT6, PAX9, FOXA1, KRT7, PXN, TMEM45B, TTC9, MMEL1, FBP1, GPCPD1, ABCC3, NR2F1, UCP2, IFT27, SLC12A2, DIO1, TNFAIP1, CRIP2, TMEM86A, BLVRB, CCNO, VEZT, SPOPL, MYO6, MIA3, PPP1R3D, MSMB, ACSS3, RNF43, GSTM3, TFAP2A, LEO1, SAMD11, SORL1, SYNJ2BP, COL10A1, DGKD, TOM1L1, ANKRD30A, MB, QPRT, PPDPF, SHTN1, S100A7A, GALE, ARFIP2, AGR2, CEACAM6, LGALS8, DALRD3, AR, NANOS1, H1-2, TNFSF10, ATP7B, CISD3, SYNC, ABCC12, PITPNC1, TNIK, NME3, NAT1, MUCL1, CLIC3, HGD, TPRG1, MTA1, PRSS8, CNTNAP2, IDH1, YPEL2, NVL, TRPT1, LURAP1L, EMP2, SIX2, DEGS1, LNX1, S100A7, PLAAT2, CEP15, TMEM205, TEX9, SYBU, RND1, KCNS3, TFAP2B, THRSP, ALDH3B2, PRLR, DEGS2, CDK12, RASSF6, GALNT3, HPX, ATOSA, SCNN1A, DUSP6, PLEKHA6, SCD, TRIB3, IQCE, WWC2, ALOX15B, SH3BP4, SEMA4B, ADGRV1, CLN3, CORO2A, ESRP2, PER2, VAV3, LRG1, MPHOSPH6, SLC39A11, MAGED2, BLTP2, MYCN, DUSP5, AREG, TFF3, PIP5K1B, ERBB3, MSX2, ZNF350, ZDHHC11, HMGCS2, ST6GALNAC2, MIEN1, IRX5, SDR16C5, NHERF1, TBC1D30, SAR1B, RHOB, GDF15, ATP13A5, SOWAHA, FHOD1, MMP11, PRKAA2, GSR, NFIA, SPATA20, PHLDB2, FYCO1, CCNG2, GSE1, CEACAM5, LASP1, GPR160, CHST1, NRK, EFHD1, LMAN2, REEP6, ZMAT1, ZBTB7C, PDP1, TRPM4, ANXA9, FUT8, DYNLRB2, LBP, TSPAN15, FAM174A, ZNF823, IRX2, ARHGAP32, COMT, TDO2, RAB3D, GPD1L, TBC1D24, ABHD15, SYT13, C9orf152, USP53, DNAJC12, SPAG5, KIAA0040, CFAP263, PGM2L1, CCDC160, EPB41L5, SYTL5, CAPN8, BIK, LFNG, MMP1, BCAS1, DNALI1, DHRS2, GPRC5C, DCXR, GNPNAT1, HOXB6, SFRP2, UBR1, AZGP1, SIDT1, DHCR24, TFF1, PKIB, ENPP1, CA12, ATP2B1, SLC16A2, CYSLTR1, ABCC11, RAP1GAP, ECM1, PPP1R3C, NPDC1, UNC5A, SPINT2, SHISA2, MUC19, MREG, CYB5A, TMEM87B, PXMP4, SHROOM2, ROGDI, CREB3L4, C14orf132, RBM47, NQO1, HID1, SCARB2, IL13RA1, CYP4Z1, MGAT4A, PPP2R2C, CSTA, MEGF9, ERBB4, TRIQK, FAM174B, EGF, CATSPERB, SYT17, ATP2C2, REEP5, C19orf33, DHRS13, H2BC21, ELL2, SLC1A1, GCH1, SELENBP1, TRIL, SCGB1D2, SLC40A1, SCGB2A1, APOD, RAB24, TGFB3, TRIM36, PROM2, GNA14, LIMCH1, STARD10, CILP, SDC1, KRT19, ORMDL3, SLC35A1, TSC22D3, GASK1B, DLG3, EPN3, IGFBP2, NME5, SQOR, ACOX2, CPD, CYP4F8, CAMK2N1, FTH1, RET, INPP4B, F2RL2, ZG16B, PDLIM1, GALNT10, TANC2, MFSD2A, GGT6, TMEM132A, UGDH, RAB27B, CDH1, RETSAT, GLYATL1, HS6ST2, PHF12, ABCA12, H2BC5, IQGAP2, GPD2, SERINC2, NOL3, SEC16A, ZNF467, XBP1, PRICKLE2, WFS1, REEP1, DKK1, PRODH, TSPAN1, FSIP1, CPA3, S100A9, CYB561, GALNT7, NBEA, SLC44A5, ITPR1, KRT8, PLEKHF2, ASPH, VIPR1, KMO, LLGL2, P2RY2, DEPTOR, SLC16A6, CRIP1, TPD52, LRRC31, SDF2, INHBB, PLK2, RAB17, SLC67A1, RAB26, NPNT, DNAJA4, CFB, GPR39, SEMA3C, SCGB2A2, CLEC3A, DOP1B, SUPT6H, CREB3L1, WIPF2, FAM110C, TP53INP1, HOXC9, ERBB2, SPRED2, EEF1A2, ACAD8, NOSTRIN, GRAMD2A, GDPD1, GLYATL2, CIB1, FASN, FLRT3, LYPD6B, CAPN13, GSDMB, CST1, CPE, MAML3, CERS6, H3C10, EAF2, SLC22A23, FAIM2, BLVRA, MYB, ARRDC1, PVALB, EPB41L4A, CYP4X1, SP110, LRBA, CRAT, ZBTB42, MIDN, BBOF1, PIP, ECI2, ATP2A3, KRT18, FAH, TOX3, ZNF91, TSPAN13, ATG16L1, POSTN, CXCL17, SREBF1, KYNU, ESRRG, PPP1R1B, CLGN, CPT1A, CRACR2B, KLHDC9, NANS, CANT1, ZNF432

Column: pone.0074993.s004.xlsx-231_pc_vs_HER-2-Unnamed_2
Caption: lines also provided 1087 differentially expressed genes, 660 up and 426 downregulated (Figure 3C, **Table S2**)  Deregulated genes between pcDNA and HER2+ clones in MDA-MB-231 and MDA-MB-468 backgrounds. (XLSX)  Click here for additional data file
Genes (477): PNMA2, TNC, CLDN11, CACHD1, SLC4A7, CCDC69, CST2, ALOX5AP, GRIK4, PRSS23, SLAMF7, SPRY1, CNTNAP1, SRGAP1, NRK, IGSF3, DNAH11, SLC66A3, GAS2L3, SLC7A7, WDTC1, DNAAF11, ARL4C, SPIN1, FBXO32, RHOJ, LRRC8D, AK5, FABP3, EFHD1, UBASH3B, ARMCX2, EDNRB, MYO5C, PDE1C, CDK14, GALNT12, FGF5, TMEM156, IL18, ABI3BP, TBC1D8, SERPINB2, NAP1L3, LPCAT2, ATP6V1C1, ADGRF1, FARP1, PON3, FIG4, FAM167A, DR1, PTP4A2, BMAL1, NECAP2, DHRS3, ERRFI1, PSTPIP2, IRAK3, ALDH1A3, STARD4, TGFB1I1, ADGRF5, DYSF, HOXB9, PTGES, TMC5, POLR2K, DUSP1, RGS2, INTS10, PLOD2, ALG6, MAMLD1, MADD, HAS2, FLRT2, TSPAN13, ANKRD29, LAPTM5, DAPK2, TOE1, TSPAN5, TRIM29, PDP1, MCAM, SARAF, IL24, TNFRSF11B, LAMB1, GAREM1, CA9, IGFBP1, HLA-DOA, GREB1, CRCP, SLC14A1, NCAM2, OASL, EVI2B, RHOBTB1, FST, SELENBP1, TSPAN8, ENTPD3, MYORG, ESR1, TNFRSF11A, MUSK, GTF2B, CTSH, CFH, SLC44A3, CTH, GPR137B, CISH, RPF1, NLGN1, BANK1, ITGAV, CD24, PDGFRL, AFAP1L2, TC2N, LOX, GPRC5A, DMBT1, ITGA2, SEMA3A, OLFML3, OPHN1, HLA-DRA, TMEM45B, AQP3, CPA4, RELN, PTGS1, PITPNC1, CAMK4, RPL28, CNOT7, SEMA5A, AGPAT5, CAMK2N1, NDP, GPX7, HSPA12A, GSN, CLIC5, SDC4, EMP1, CZIB, ANKRD13C, IFIT1, SLC35B4, TGFBR3, ADAMTS3, INHBA, SCARA3, CD74, SLC6A6, HAVCR2, NPPB, COBLL1, DLG1, FBXO17, TCF19, B4GALT6, GCH1, PODXL, PDGFB, ASAH1, NDRG2, VDR, RHOD, BNIP3L, PDZK1IP1, RPS6KA1, SPDEF, PTGS2, SDC2, PCDHB2, ST6GALNAC2, CEMIP, PTER, AHNAK2, COA7, NUPR1, SLC4A4, TMPRSS2, PLEKHG4B, PRR16, PFDN4, NGFR, CA12, PLXDC2, CHN1, FOLR1, MPP1, RBIS, SESN2, PCDHB3, PKIA, MAL2, INPP4B, TGM2, IFI35, C2CD3, FDXR, MUC1, SERPINA3, CYB5R2, HMBS, C1orf52, GNA15, NOG, SFR1, OSMR, TPST1, WASF3, FZD6, SNRPD1, AP1S3, ZZZ3, NTN4, RIN2, DNAJC16, AHDC1, SCNN1A, TRAPPC6B, GPD2, CDH24, CTSB, REEP3, ENDOD1, CHRNA5, TRIT1, ISYNA1, E2F5, RASGRP1, EHF, RHOF, ELAPOR2, CCND2, CHRDL1, TIMP4, TNFRSF10D, SCP2, PTGFRN, SHC3, GNAO1, EDN1, RLF, HID1, PELI1, IFIT3, TSPAN1, LIMK1, INTS9, CCDC80, IFIT2, CCL28, PIGV, KIF16B, TM4SF1, EIF3E, C18orf21, MTRES1, ADAMTS1, DUSP4, SYT1, CEP85, ABCD3, RNF128, ANOS1, HEATR1, FLI1, AP1G2, MYO1D, PAPSS2, TLCD1, CSGALNACT1, SS18, APBB1IP, CLTRN, CRISPLD2, SRGN, SAT1, DGAT2, PSMB9, HLA-DPA1, CDH1, PSD3, NUAK1, PAPPA, SLC22A15, NDST1, MTMR9, UST, THBS2, SLC1A3, TMEM69, DDR1, TCP11L2, HMBOX1, GSDMC, MMP3, CYP24A1, CXCL11, TMEM87B, UTP23, XK, AGR2, STOM, SAMD12, LYPD6, RAB20, SLC22A3, ELP3, UTP11, TUBA4A, MAP3K6, LPAR1, GCKR, ARHGAP26, ENPP4, CMPK1, XPO7, ITGA6, ODC1, ANXA10, HLA-DPB1, CCSAP, CPED1, ELOVL1, RRAGD, CAMK1D, USP24, EXOSC2, RNASE1, TSPAN2, CDKL5, LOXL4, CLDN7, AK9, GASK1B, DTNA, RNF125, RPL27A, NR3C2, PDE7B, HLA-DMA, SLC16A2, DHDDS, ZDHHC2, RALB, PARP12, LEF1, PLEKHS1, VSNL1, COMMD3, PBK, TRIB2, IKBKE, ZNF521, UXS1, CCNL2, ARAP2, AFF3, ENTPD4, GDF15, PLAT, TCF7L2, TLR4, OLR1, NXF3, ZRANB2, PPP2R2A, GJA1, PPP2CB, SH3BP5, P4HA2, PPME1, MTF2, ELOA, LCN2, PGM2, DGKA, CARD11, CALB2, FMO3, PLLP, CCL2, RAB27B, TAGLN, GNL2, DPYSL2, SH2D4A, TNFSF10, LDOC1, TUSC3, LCP1, CASP2, FUCA1, MAOB, SERPIND1, SMIM12, IDO1, ANGPTL4, PIK3R3, EPB41L4A, DOCK5, LUM, BDKRB1, TLCD4, TACSTD2, CLDN1, ADGRL2, PON2, KCNS3, PSMC3, MGST1, NOSTRIN, ACP2, SLC8B1, TMEM248, FNBP1L, MCPH1, LAMA3, SFN, DSC2, NLK, SMAD1, SORL1, DLC1, ROBO1, GCA, F2RL2, RALA, PARM1, TJP1, ZCCHC17, PRDM1, IFTAP, PLB1, LRIG1, SH2B3, PLIN2, SLC25A37, LTBP1, SLC25A12, COX6C, KLHL24, SHISA2, GADD45A, KYNU, SDHB, LURAP1L, NEO1, RTKN, CDCA2, NUP210, MMP1, RGMB, HTR1D, PPP2R2C, BCL2A1, NHERF1, IL36R, RPL11, POLR3D, SLC7A2, LPXN, VKORC1L1, GLIPR2, LDLRAP1, CFB

Column: pone.0074993.s004.xlsx-231_pc_vs_HER-2_UP-Unnamed_1; pone.0074993.s010.xlsx-a_231-_RNA-seq_UP-Unnamed_2; pone.0074993.s008.xlsx-231-GEO_UP-Table_S6
Genes (181): TSPAN5, RALA, AFAP1L2, PDGFB, CCSAP, TRAPPC6B, SLC6A6, CPED1, ITGAV, RTKN, TUBA4A, SLC7A7, CISH, RHOF, VDR, LCP1, PPME1, ITGA6, LAPTM5, GALNT12, SH3BP5, DDR1, CALB2, ESR1, MYORG, SHC3, CCDC69, LRRC8D, GASK1B, COBLL1, CEMIP, IKBKE, TMEM248, THBS2, CDH1, INPP4B, TSPAN2, NOSTRIN, PELI1, CDK14, GRIK4, NDST1, NCAM2, TGFB1I1, OLFML3, LOXL4, TGM2, PON2, LPCAT2, SLC8B1, SLC66A3, ALOX5AP, SLC44A3, LUM, RALB, CARD11, P4HA2, TLCD1, SLC35B4, CRISPLD2, SFN, SELENBP1, FBXO17, LDLRAP1, LYPD6, CDH24, NGFR, AQP3, ANOS1, CLIC5, MTF2, AHDC1, PTER, BANK1, GCA, TGFBR3, MAMLD1, PARP12, RHOBTB1, ADAMTS3, GNAO1, MCAM, TCF7L2, SLC25A12, SEMA5A, TRIB2, CHN1, TCF19, STARD4, ARHGAP26, SERPINB2, LIMK1, GJA1, HAVCR2, CA12, FNBP1L, LRIG1, SCARA3, TPST1, SYT1, TLCD4, RHOD, ABCD3, MADD, PSMC3, UXS1, PDE1C, NPPB, SLC1A3, NHERF1, SDC2, TAGLN, MPP1, DYSF, FDXR, PLEKHS1, OLR1, VSNL1, IL36R, SH2B3, OPHN1, SDC4, ST6GALNAC2, IFI35, RPS6KA1, CRCP, ACP2, SESN2, FLI1, FABP3, GLIPR2, HMBS, AP1G2, BMAL1, FARP1, DHDDS, INHBA, NLK, GPD2, SLC22A3, GREB1, C2CD3, PODXL, CHRNA5, EDNRB, PGM2, TJP1, NXF3, PIGV, CEP85, PLB1, VKORC1L1, ENDOD1, RASGRP1, DGKA, DR1, PAPSS2, CASP2, NUAK1, GCH1, TMEM87B, CAMK4, GAS2L3, WDTC1, PON3, LAMB1, TLR4, SPIN1, IGSF3, RAB20, SLC22A15, PTGS1, TNC, GSN, CTSH, MAP3K6, DAPK2, PSMB9, EFHD1, MAOB, TIMP4

Column: pone.0074993.s004.xlsx-231_pc_vs_HER-2_DOWN-Unnamed_1; pone.0074993.s010.xlsx-b_231-_RNA-seq_DOWN-Unnamed_2; pone.0074993.s008.xlsx-231-GEO_DOWN-Table_S6
Genes (296): ERRFI1, TSPAN13, UST, NTN4, SMAD1, EMP1, ELP3, DOCK5, MYO1D, EIF3E, SS18, PTGFRN, TMPRSS2, DNAH11, RGMB, PRR16, CCL2, TC2N, CTH, CLTRN, DSC2, RHOJ, CYP24A1, CLDN11, FZD6, BCL2A1, BDKRB1, RPL28, RNF125, ITGA2, SLC16A2, PLEKHG4B, PTGS2, HLA-DRA, NAP1L3, CDCA2, SMIM12, SNRPD1, STOM, KYNU, RAB27B, TMEM69, TSPAN8, LPXN, NEO1, FUCA1, TMEM45B, CZIB, UTP23, IL24, ADAMTS1, MCPH1, TBC1D8, TRIT1, PSD3, LOX, SAMD12, FLRT2, TNFRSF11A, ENTPD3, HLA-DPA1, PLIN2, NLGN1, SAT1, RNF128, GPRC5A, RPF1, DPYSL2, PFDN4, DMBT1, IFIT1, CMPK1, IRAK3, GNA15, ADGRF5, GTF2B, NOG, HEATR1, GSDMC, ANGPTL4, AP1S3, MUSK, XPO7, NDP, SPRY1, LURAP1L, PCDHB3, BNIP3L, POLR3D, CXCL11, ZZZ3, ANKRD29, EXOSC2, PSTPIP2, ENPP4, REEP3, IFIT2, NR3C2, TMC5, ANXA10, CNOT7, IFIT3, ELOVL1, DLC1, KLHL24, GPR137B, LPAR1, PLOD2, PCDHB2, E2F5, ZNF521, FGF5, MUC1, PBK, TNFSF10, DUSP1, FBXO32, UTP11, TACSTD2, DUSP4, SLC4A7, GPX7, ZCCHC17, DNAAF11, NRK, PNMA2, AGPAT5, IGFBP1, FOLR1, PARM1, COMMD3, TUSC3, PDE7B, LDOC1, ISYNA1, XK, POLR2K, RNASE1, CNTNAP1, EVI2B, HAS2, PKIA, ELOA, COX6C, CTSB, ASAH1, GDF15, INTS9, AGR2, ZRANB2, EDN1, MGST1, PLXDC2, LTBP1, FIG4, ADGRL2, RGS2, CYB5R2, C1orf52, HLA-DPB1, CA9, CACHD1, AFF3, HOXB9, SLC7A2, DLG1, PTP4A2, PPP2CB, NECAP2, CAMK1D, HTR1D, WASF3, SCNN1A, ARL4C, PPP2R2C, C18orf21, UBASH3B, HSPA12A, SDHB, SARAF, RRAGD, TCP11L2, SRGN, HID1, SH2D4A, RLF, SFR1, PTGES, LEF1, DTNA, APBB1IP, CCDC80, ATP6V1C1, NDRG2, CD24, TM4SF1, IDO1, ARAP2, HMBOX1, CD74, CCND2, SORL1, MTRES1, TNFRSF10D, KCNS3, GADD45A, RELN, PDZK1IP1, SLAMF7, RBIS, CFH, CPA4, FMO3, CAMK2N1, CST2, SPDEF, ABI3BP, AHNAK2, EPB41L4A, PAPPA, B4GALT6, DHRS3, RIN2, CHRDL1, CDKL5, IL18, LAMA3, USP24, SLC4A4, GNL2, PITPNC1, DGAT2, RPL11, TOE1, MMP1, NUP210, ODC1, AK9, DNAJC16, PLLP, LCN2, ANKRD13C, CLDN7, GCKR, PDP1, ARMCX2, MMP3, NUPR1, SHISA2, ELAPOR2, SCP2, MAL2, COA7, PRDM1, ENTPD4, OASL, SRGAP1, SERPINA3, CLDN1, FST, CFB, PPP2R2A, IFTAP, INTS10, SLC14A1, TNFRSF11B, PRSS23, SEMA3A, PLAT, ALG6, FAM167A, TRIM29, CCL28, TMEM156, ADGRF1, F2RL2, TSPAN1, RPL27A, CCNL2, CSGALNACT1, MYO5C, PDGFRL, AK5, SERPIND1, HLA-DMA, MTMR9, SLC25A37, OSMR, ROBO1, PIK3R3, HLA-DOA, EHF, ZDHHC2, KIF16B, ALDH1A3, GAREM1

Column: pone.0074993.s004.xlsx-468_pc_vs_HER-2-Unnamed_2
Genes (968): CYP4B1, TACSTD2, CASP2, CCNG2, CNNM1, NFKBIZ, DDIT4, TLR6, PDK2, EFHC1, MAML3, PMP22, TSC22D3, OAZ3, TOP1MT, SELENOP, FADS2, TNNT2, LPAR3, KRT75, YPEL2, TP53INP1, IFNGR2, SLC39A7, KIAA0319L, EBAG9, SSBP2, CAVIN1, NCOA1, SKAP2, BIN2, AGL, WDR19, WNT9A, VAV2, MND1, RDH10, AKAP6, LGR6, CEBPE, EPB41L4A, IRAK3, GLRX, TSHZ2, COBLL1, LAMC2, SLC35D1, UFSP2, COL12A1, GAL, SERAC1, BMAL2, P2RY6, MMUT, ITGB4, CAV2, SAV1, AXL, SCFD2, ALPK2, RASGEF1A, MID2, GTF2H5, FAM135A, IKZF2, ST8SIA1, SESN3, TENT5C, PRXL2A, TMEM87B, PIM1, XRN1, MPP7, PIK3R1, VTCN1, RASGEF1C, AMIGO2, SUCO, IRX3, EXT1, RAD21, RIOK2, SNX4, ATG10, HTATSF1, ETS1, SLC4A4, TMPRSS13, QRSL1, ZSCAN31, OLFM4, PDE1C, TMPRSS4, F2R, FRMD3, SMIM14, CCN1, EIF2AK3, RREB1, MMAA, TRIM2, ELMOD2, DIRAS3, SYT14, MYO6, DDIT3, CCL22, KDR, STARD10, EGF, SULT1E1, BNIP3, CAPN1, CNKSR2, PCDHB4, CLSTN2, SELENBP1, TGFBI, EYA2, TMEM255B, SLCO4A1, NUAK1, KIF1B, PBRM1, PERP, VIM, EPHB2, ERCC5, PLAAT2, PWWP3B, DSCC1, CAMKMT, GPNMB, PCDHB2, CUEDC1, JAK2, SLC16A14, KMO, L1CAM, DENND2D, FNBP1L, MGST2, PTCHD1, INSIG1, OLR1, LGALS1, CTSH, FUT1, GSTK1, LPP, GYG2, RASSF2, SLC37A1, IFT172, MALT1, ASB6, DAAM1, GFPT2, CR2, NFE2L3, SLC52A3, HACL2, ROS1, TNFRSF10D, MFAP3L, PTK2B, HFE, N4BP2, FBXW7, ERBB2, STEAP4, AHNAK2, PLAAT3, TPD52L1, RIPK4, SESTD1, RASSF8, ZNF750, MBNL3, PHLDA1, YIPF1, SAA4, ATP13A4, GAS6, GM2A, SERPINA3, SLC30A5, ANOS1, FSCN1, TM4SF1, LYPD5, LIFR, GGT6, ING2, LPCAT3, PFKP, AAMDC, COL5A2, EEF1D, SBSPON, KLHL13, ELAPOR1, BCL6, WASF1, SOSTDC1, GALM, SPTSSA, P3H2, MTA3, ALDH3B2, WDR70, WNT5A, ERBB3, C1QTNF1, LHX5, SLC4A8, HMGA2, PXYLP1, FEV, MACROH2A2, INHBA, TRIM38, COMMD5, FOXQ1, SPOUT1, LTBP1, SMARCA1, MEIOB, CXXC4, TBC1D31, ZFP42, LRRC8C, LSM10, FBLN5, LIMK2, SEMA4A, ASF1A, SGMS2, PTPRG, ST6GALNAC2, KRT16, ADAM22, EPS8, MFSD1, GALNT3, SPDEF, EIF3H, VAV1, NR3C2, NAPEPLD, PLCG2, CEACAM6, ANKRD13A, CLU, LTB, TAS2R4, STS, CALML5, TSPAN13, SPRY1, LYN, PDE8B, TRIM24, SLC31A2, TOM1L2, MSMB, PADI2, UTP23, KLRF1, TC2N, CYRIB, GRHL1, KCTD3, BOP1, POU2F3, PLAUR, FIGNL1, DSC3, QKI, C20orf96, CADPS2, S100A7A, NTMT1, FLRT3, RRP36, RGL1, CCDC3, CEP44, PLA2G7, AK9, ADCYAP1, RGS16, COL4A3, MED23, SOD2, CYP1A1, SLC2A12, COL15A1, LRIG1, TMEM45A, PNPLA8, ALCAM, SCARB2, CAPN7, PSAT1, EDEM3, PSTPIP2, MLLT11, PHF14, NEU2, ABCA12, AMOT, STMN4, RMDN2, LYPD1, ZNF138, ANXA6, ACSL1, KCTD12, SUN3, WDR91, FMO5, TNFRSF11B, PLAAT4, ITGBL1, DGKD, SRPX2, CASP3, PCDH7, FCER1A, GOLGB1, GPRC5B, LRP11, SIRPB1, BTBD9, LRRC8B, C6orf15, ADGRG6, S100P, PLEKHA5, ADCY7, SGPP2, AGPAT5, MUC1, NR2F1, ABCC5, CYP2J2, SORT1, FAM120C, LIPG, FGF8, LMO4, RESF1, PTPN13, DPYSL5, CXCL8, PALM, TMEM184C, LHFPL6, TFCP2L1, ZDHHC4, MMP24, BPNT1, ALPG, TTC39A, RPS6KC1, OPRK1, KLK7, SOAT1, TPM2, SLC43A1, GDF15, PLEKHS1, KIAA1217, DCAF5, HRK, GSTA4, S100A9, GRHL3, GATB, FAR2, SGK1, ALOX12, ST6GAL1, SFXN3, HPDL, LGALSL, CFAP44, OR2A14, CRISP3, FMO3, GPLD1, CLMP, RNF212, DSE, TNF, FCN1, USP38, P2RX5, TENT2, BST2, PEX11B, GLIS3, ACADSB, NETO2, KRT4, IGFL4, RTN4IP1, CLDN4, CAV1, DUSP6, OR13J1, BMP2, ATP10D, PTGER4, ALDH3B1, MUC15, LIF, CRIP2, FSD1, SAMHD1, PLEC, ARHGAP32, CBR4, ANXA9, NPNT, ETNK2, FN1, CSF3R, H2AJ, AZIN1, STAM2, SLC60A2, CYP39A1, TMT1A, PDCD4, GYG1, HDAC5, SRBD1, HACE1, FBP1, PPM1H, SIDT1, PAPPA, CDH1, SLC29A1, GMPR, FHDC1, AZGP1, ZNF680, ATP13A5, NOG, CCDC69, PROM1, NUAK2, PTGS1, FGFR2, TET1, SEC14L4, MGP, CLCA2, DUSP1, FAR1, IL6, S100A12, PPFIBP2, CFI, ANK1, BDH1, C7orf25, ANKS1B, ASAP3, TNFRSF10B, CD22, SMOC1, EGR1, ERRFI1, RAB3B, REEP1, SPOPL, GDA, TLX3, TANK, CA9, PPIP5K2, SLC43A3, ADM, TIMP3, KLHDC8B, MMD, GNA15, ERBIN, DUSP16, SLC2A10, DPP4, S100A8, CHAC1, BBS9, FGL1, NPL, LY6K, SANBR, MAGED1, CEP162, SLC12A2, ANXA1, TCF7, C2CD5, ARHGAP28, PRIMPOL, HSPA4L, CD14, STAT4, STXBP1, EDN1, TMEM135, CTSO, KLHDC3, LRBA, MREG, TRAPPC11, ACADM, PTPRH, ZMAT4, ZIC1, PYGL, HACD1, PLEKHH2, ATP11C, SWT1, RHOBTB3, FMNL1, SLC15A1, TLR3, HOMER1, ZNF431, ZNF362, CYB5A, PIK3IP1, TMEM45B, TNFSF10, TNNT1, HCFC2, PLA2R1, BRINP2, CALB2, CP, PGBD5, NPAS2, DPYD, MYLIP, OR56B1, STC1, RAPGEF2, NECAB3, F3, ANKRD50, SORL1, SCPEP1, SLC19A2, PRKACB, ANGPTL2, CMTM7, ATP6V1B1, GUCY1B1, PHLDA3, PTGDR2, SLC41A2, MT4, CPNE7, LDHB, CCN2, GLYATL2, HNMT, GLUL, MANBA, CMYA5, SPCS3, DNAJC10, SLC39A4, HSPG2, ZNF713, CXXC5, TENM1, SLC6A2, XDH, POPDC1, UCP2, NALCN, SLC35G2, LOX, IL13RA2, ITGA9, ACP3, EREG, COPB2, STK36, IL1R1, IHH, PRRX2, SOS2, CRABP2, HERC1, SAMD9L, NCEH1, DOCK4, MAN1A2, LGALS3, MMP7, BBOX1, GEMIN8, FZD4, AGA, IL1R2, COL4A2, PPM1L, ARFIP1, SGCB, FGF2, JAG2, MOB3B, GAB1, ITGA6, NUCB2, GALNT1, AGR2, MAGED2, TAF1B, LAMB3, CCL20, GASK1B, TRAF5, MYO7B, SQSTM1, PEX1, LST1, P2RY2, DHRS1, MYO1E, TEX9, PCDHB3, ZNHIT6, SHPRH, MAP1B, BLNK, MED30, GLIPR1, BIRC5, ITGB2, PDE4B, HEG1, SLC33A1, CCL28, MNS1, DOP1A, ZNRF4, EIF3E, PARP9, SPEM1, GCNT1, NEFH, CCDC150, KRT15, PLRG1, GALNT7, ACE2, DUSP5, TSPAN33, GUCY1A1, SCARA3, HOXA4, ANO1, VNN1, NECTIN4, DTWD2, ARHGEF26, DDAH2, RAB34, RRAGD, FLOT1, TNC, GPR160, SESN1, PARM1, GAREM1, TENT5B, KLF8, L3MBTL4, PRKACA, CPLANE1, STX19, MCEE, RPS4X, DTNB, HLA-DMA, FOXA1, SLITRK6, SREBF1, COG2, FADS3, ANO10, ZNF326, CUL7, ATAD2, BCL11A, HBEGF, BAZ2B, MYORG, PCCA, FOSL1, RUNDC3B, HIPK2, ATP6V0A4, RCOR3, FAM120B, QPCT, ARHGEF6, ANKMY2, ASIC3, TDRKH, EAF2, AXIN2, CPD, STC2, SLC6A6, EML5, SVOPL, EPHX1, CAPRIN2, TBC1D19, IDH1, KIF16B, MPC1, ADGRV1, KCNQ1, OR7D4, ICAM1, TLR5, ZFYVE16, NBEA, GPD1L, NDRG1, SLC46A3, NEDD4L, SLC1A2, FBXO4, HERC3, CLCF1, AP3B1, CLCN3, PAQR8, SDHAF3, XK, CAB39L, GDPD3, DOCK8, CAMK2D, SULF2, ANKRD1, PLCB4, FAM171B, CDA, COMMD8, KITLG, LAMA4, ISLR, PELI2, PLAU, SLFN11, NUDCD1, TK1, NFYB, MAP7D2, SMOX, DKK1, IRX6, CYYR1, SLC15A2, MDK, KLK10, PTGIS, AFAP1L1, ZBTB41, NDRG2, TMEM154, TSPAN1, HSD17B2, BCLAF3, BBOF1, BLVRA, ZNF211, GNG11, CTSK, NRK, SDC1, BTBD8, RGS2, PRADC1, ABCC4, CTSB, CAPN13, NHS, MAOA, SLC1A4, NEK1, GOLT1A, KCNQ5, CPVL, H2AC12, SLC10A7, NFAM1, EXOSC2, TBC1D32, CREB3L2, SYT12, RPS6KA5, PPP1R3C, SLC34A2, TRIB2, ACSL4, CHRAC1, TMEM47, SLPI, EPHX4, RHBDF2, PNPLA3, CILK1, EFNA3, SVBP, ALDH2, PTPRU, TRIM68, MYB, NNT, SNTB1, SLC24A3, TNS1, ATP6V0D2, ID2, SH3YL1, NAALADL2, NRP1, SEC24D, SEMA3C, KRT34, SLFN5, ALDH1A1, SERPINB6, SEMA3E, PLPP3, CREB3L4, TOX, NEURL1, HSD17B4, ENO2, ADRA1B, TMEM131L, CYP2S1, INA, CASP6, MAP9, SCD, STOM, PROM2, IER3, VAV3, UGCG, FBXO8, COTL1, TCEA3, MAGI3, TRIM22, CEMP1, WWC3, ACSL5, DMXL1, TIMP2, WWOX, EFEMP1, KYNU, SLC45A3, CTNNAL1, ALDH1A3, KLK6, PEG10, EPHA1, TMPRSS2, VPS13D, ACVR1, IQGAP2, FRK, HDAC9, SLC39A14, TTLL7, TNFSF18, PRSS23, COP1, WDR41, GNAZ, FHL1, PDZK1IP1, PTAFR, UPP1, TNFRSF21, SPRY2, MLLT3, VGLL1, CGAS, MAN1A1, BMP5, MET, ARB2A, SCYL3, ZNF436, PLEK2, EEA1, ETV1, GNAI1, THBS1, NEBL, TARBP1, CROT, FXN, TP63, SAMD4A, IRS2, TAS2R5, SGSM3, ANPEP, DPYSL2, RNF152, PMAIP1, KCNK2, STK10, ANK3, ADAMTS4, SUSD3, ECI2, ANKRA2, SLC66A3, PANX2, RERG, IL7R, A2M, NAV2, CDKN2AIP, PDZD2, CYP4X1, ZFAND1, CD82, LURAP1L, LRIG2, SNCAIP, BMP6, CLDN1, SCCPDH, RHOF, MPZL2, SULT2B1, VSNL1, TNFAIP3, NMNAT2, GPRC5A, AKR1B1, EPHB3, SOCS2, SLC16A1, MARVELD1

Column: pone.0074993.s004.xlsx-468_pc_vs_HER-2_UP-Unnamed_1; pone.0074993.s010.xlsx-c_468-_RNA-seq_UP-Unnamed_2; pone.0074993.s009.xlsx-468-GEO_UP-Table_S7
Genes (589): HEG1, MMUT, TRIM2, ZFYVE16, NCOA1, EGF, SNCAIP, SESN3, VGLL1, SLC35D1, SMIM14, TLR5, CAMK2D, NUCB2, TENT5B, ZNHIT6, SDHAF3, SLC24A3, TMT1A, ATP13A4, TC2N, ATP6V1B1, SERPINA3, GALNT7, TENT5C, KIAA1217, RAPGEF2, GSTK1, MFAP3L, SLC66A3, SCPEP1, GRHL3, SCFD2, SUCO, TSPAN13, PDE8B, SELENBP1, AAMDC, SLC33A1, CAMKMT, PPM1L, SLC12A2, IFT172, RERG, DPYD, PRADC1, BCLAF3, ZNF436, FLOT1, ADAM22, C7orf25, PCDHB3, IDH1, PADI2, LMO4, SEMA3C, STOM, CPLANE1, BBS9, SERPINB6, HCFC2, ALDH2, ZSCAN31, ANPEP, TMEM131L, LRP11, ZFP42, PNPLA8, ACSL1, PNPLA3, RPS6KC1, RNF152, CYP4X1, WASF1, TRIM68, SLC60A2, WWC3, CLDN4, SCYL3, DENND2D, KIF16B, SPRY1, ARFIP1, CXXC5, FNBP1L, SAMHD1, NFKBIZ, SLC1A2, SLC2A10, CTSH, JAK2, NFYB, SLC31A2, ACVR1, SGSM3, PGBD5, PTCHD1, EPHX1, ARHGAP28, SLC15A1, ALCAM, PRKACB, TRIM22, STK36, GDPD3, TCEA3, ATP13A5, ANO1, S100A12, ST8SIA1, ZNF431, STX19, DMXL1, PDZK1IP1, SLC30A5, IRX3, CDH1, SGMS2, TSPAN1, MAN1A1, LPP, MUC1, FOXA1, PEX11B, VTCN1, MAP7D2, SSBP2, KLRF1, CYP39A1, CALML5, PELI2, ATP10D, LIMK2, SEC24D, ECI2, RCOR3, DIRAS3, MANBA, SLC37A1, ACADM, ELMOD2, WWOX, SLPI, FBXO8, SVBP, DCAF5, KCTD3, LRRC8B, ZNF750, PCDHB4, H2AC12, IQGAP2, MGP, PLEKHH2, CROT, TPD52L1, ALDH1A1, KLHDC8B, ANKMY2, HNMT, CASP3, UFSP2, BTBD8, COG2, HOMER1, CCL22, PRXL2A, TRIB2, TMEM154, NNT, SDC1, MTA3, BBOX1, ACADSB, CCN1, PTAFR, MAML3, CASP6, PROM1, MPC1, CCL28, PPFIBP2, GEMIN8, STEAP4, RUNDC3B, SLC46A3, EPHA1, MREG, SAMD9L, CCDC69, NECTIN4, ATG10, GTF2H5, MND1, SESTD1, CBR4, TMEM87B, CCDC150, CFI, CAPN1, GATB, CLCA2, N4BP2, KLF8, PLCG2, FGFR2, CDKN2AIP, P2RY6, WDR19, RHOBTB3, ANO10, SCD, IKZF2, ASF1A, AZGP1, PDZD2, SEC14L4, FRK, STS, KYNU, TDRKH, MPZL2, SLC19A2, CLCN3, REEP1, EFHC1, SULT2B1, SREBF1, QRSL1, COBLL1, FBLN5, WDR41, RMDN2, BPNT1, NPL, PSTPIP2, PTPN13, TSHZ2, ETNK2, HTATSF1, ARHGEF26, TAF1B, SLC15A2, FMO3, PRKACA, GUCY1A1, SKAP2, ARB2A, RDH10, ARHGAP32, ADGRG6, CRISP3, ANKRA2, AGL, FHDC1, S100A9, TTLL7, TLR6, SLC41A2, MYB, CCNG2, ACE2, PDCD4, LRBA, MAN1A2, EPHB3, DTNB, KCNK2, C20orf96, SERAC1, HOXA4, TM4SF1, MAGED1, GSTA4, ST6GAL1, SLC6A2, ID2, LRRC8C, FBXW7, BCL6, EGR1, ISLR, CD82, ZBTB41, AXIN2, BBOF1, SVOPL, H2AJ, ASAP3, LRIG2, CPD, MMAA, MCEE, FAM171B, SLC4A4, ABCA12, WDR70, FBXO4, ZNF362, PCDH7, NAV2, SORT1, MED23, TSPAN33, STARD10, CEP162, ZNF211, TMPRSS2, ARHGEF6, SULF2, MYORG, A2M, BLVRA, FZD4, KRT4, CUL7, PPP1R3C, ZNF326, ELAPOR1, PLAAT2, TENT2, NRP1, PROM2, PHLDA3, GPD1L, HERC1, KLHDC3, DUSP16, PIK3IP1, HIPK2, ABCC5, SPTSSA, KITLG, PLCB4, PLPP3, SCARB2, COPB2, ATP11C, MMD, GUCY1B1, TMEM184C, BDH1, CAPN13, DNAJC10, MPP7, DSC3, TMEM135, KRT15, ALDH3B2, NBEA, MBNL3, MAGI3, GALM, ANXA6, SPOPL, RESF1, SPCS3, SLC16A14, EIF2AK3, MFSD1, GALNT1, SNX4, PCCA, GPLD1, SLFN11, ZNF680, DHRS1, PLA2R1, AP3B1, S100A8, SEMA4A, EFNA3, GRHL1, NDRG2, ERBB3, SCARA3, CYP2J2, GGT6, ANK3, LIFR, CAB39L, TACSTD2, COP1, SLC52A3, GAREM1, CD14, FAM120B, ANKRD13A, P2RY2, FMO5, F2R, RTN4IP1, MUC15, SLC45A3, SLC39A7, ATP6V0A4, SORL1, GPRC5B, EEA1, KIF1B, PLAAT4, BAZ2B, DAAM1, ADGRV1, TP53INP1, RRAGD, PERP, TTC39A, DOCK8, TANK, YIPF1, CASP2, CADPS2, LTBP1, TARBP1, NECAB3, PLRG1, ZNF713, GYG2, OAZ3, PTPRU, EYA2, RGL1, SELENOP, VPS13D, AK9, FIGNL1, AGA, GALNT3, USP38, ACP3, NAPEPLD, EFEMP1, HSD17B2, PIK3R1, KIAA0319L, PLAAT3, PHF14, LURAP1L, SH3YL1, TOM1L2, LSM10, ING2, EDEM3, CRABP2, FAM135A, CRIP2, SANBR, MLLT3, EAF2, HERC3, PEX1, SEMA3E, SLC10A7, GLUL, GPR160, SPDEF, CILK1, NEBL, ANOS1, ZDHHC4, CEP44, MNS1, QKI, INSIG1, TAS2R5, CTSO, TNS1, RPS6KA5, CAPN7, SWT1, DTWD2, ANXA9, LPCAT3, MLLT11, AMOT, HSD17B4, TRIM38, CLU, SOAT1, ANKRD50, DDAH2, PXYLP1, TMPRSS4, SHPRH, FN1, VAV3, GLYATL2, HFE, CEACAM6, MSMB, SESN1, NEK1, PPIP5K2, EPHB2, DPP4, HLA-DMA, PRIMPOL, LGALSL, XRN1, IRX6, CLDN1, AGR2, PLEKHS1, CSF3R, BST2, FLRT3, PBRM1, CFAP44, HACE1, CREB3L4, BLNK, GM2A, STAM2, MAP9, TRAPPC11, S100A7A, C2CD5, WDR91, ACSL5, ERCC5, SCCPDH, IL1R1, PCDHB2, TET1, SRBD1, SYT12, TAS2R4, GLRX, CMYA5, SLC4A8, TEX9, DOCK4, TPM2, ZIC1, CAPRIN2, MYO6, TRIM24, MDK, COMMD8, ZNF138, MAGED2, TNFSF10, SOS2, GOLGB1, NPNT, CP, CTSK, MYLIP, HDAC5, MID2, DOP1A, PTGS1, L3MBTL4, GAB1, MGST2, YPEL2, TMPRSS13, RIPK4, SMARCA1, NHS, OLFM4, UCP2, FAM120C, RIOK2, CREB3L2, CYP4B1, LGALS3, EPB41L4A, TSC22D3, PARP9, TBC1D32, TBC1D19, TLR3, TRAF5, NAALADL2, SIDT1, AKAP6, RRP36, BTBD9, NR3C2, LPAR3, GYG1, LRIG1, ANKS1B, POU2F3, RREB1, BCL11A, NCEH1
